Paper: PMC3522667
Gene lists read by software from the paper's tables and supplementary files (Rummagene). Names were converted to human gene symbols, whatever the organism studied; row order is not kept.

Column: pone.0051104.s006.docx-0-Gene; pone.0051104.s005.docx-0-Gene; pone.0051104.s004.docx-0-Gene
Caption: a trend toward increased risk (OR 3.07 (95% CI 0.99–9.5), p value 0.07). See **Table S4**  Meta-analysis for ALI-related mortality: genotype frequencies used in meta-analysis calculations. Results for Fisher exact test.(DOCX)  Click here for additional data file
Genes (11): ANGPT2 CXCL8 EGF IL10 IL6 MBL2 NAMPT NFE2L2 SFTPB TNF VEGFA

Column: pone.0051104.s003.docx-0-Gene
Caption: we identified 37 genetic variants in 27 genes including SNPs, insertion/deletions, and SNP haplotypes (**Table S1**)  Genetic variants associated with acute lung injury and associated outcomes in peer reviewed publications. (DOCX)  Click here for additional data file
Genes (27): ACE ANGPT2 CXCL8 EGF F5 FAS FTL HMOX1 IL10 IL6 LTA MBL2 MIF MYLK NAMPT NFE2L2 NFKB1 NFKBIA NQO1 PI3 PLAU SERPINE1 SFTPB SOD3 TLR1 TNF VEGFA
